Paper: PMC7482980
Source: Rummagene, which extracts columns of genes from supplementary tables. Genes are given as human symbols even where the study used another organism, and not in the table's order.

Column: pone.0238742.s009.xlsx-S2_Table-S2_Table_Genes_correlated_with_immune_response_according_to_rank_8_gene_enrichment_analysis
Caption: response” process included genes associated with both the adaptive and the innate immune system (**S2 Table**)  Genes correlated with ‘immune response’, according to rank 8 gene enrichment analysis.(XLSX)  Click here for additional data file
Genes (47): AQP9 ARHGDIB C4BPB CARD9 CCL17 CCR4 CD14 CD27 CD7 CD79B CLEC10A CLEC4C CSF2 CST7 EBI3 ERAP2 FCER1G FCN1 FCN2 FCN3 GBP4 GPR183 IL10 IL1R2 IL31 ITGAD LAIR1 LAT LAT2 LILRB2 LIME1 LST1 PDCD1 PGLYRP1 PRKDC RAG2 S1PR4 TLR7 TLR8 TLR9 TNF TNFRSF4 TNFSF10 TNFSF13B TOLLIP WAS ZAP70
